Paper: PMC10229768
Gene lists read by software from the paper's tables and supplementary files (Rummagene). Names were converted to human gene symbols, whatever the organism studied; row order is not kept.

Column: fcvm-10-1153625.pdf-7-Gene; fcvm-10-1153625.nxml--Gene_name
Caption: protein in the different groups was basically consistent with that obtained using their thermograms (**Table 2**)  The verification results of the target proteinsLDHBMBDIAPH1VNN1GOT2SLC4A1CRPCKMSOD3F7DLDPGAM2GOT1UBA7GCLCHYOU1
Genes (16): CKM CRP DIAPH1 DLD F7 GCLC GOT1 GOT2 HYOU1 LDHB MB PGAM2 SLC4A1 SOD3 UBA7 VNN1
